Source: Rummagene, which extracts columns of genes from supplementary tables. Genes are given as human symbols even where the study used another organism, and not in the table's order.

Genes (345): ABCA1 ACKR1 ACKR3 ACKR4 ACVR1 ACVR1B ACVR2A ACVR2B ACVRL1 ADAM17 ADCY7 ADCY9 ADGRE2 ADGRE5 ADGRG1 ADIPOR1 ADIPOR2 ADORA1 ADORA2B ADRA2A ADRA2B ADRB2 AGR2 ALOX5 AMFR AQP1 ASGR1 ATRN AXL BAMBI BCAM BEX3 BMPR1A BMPR1B BMPR2 C3AR1 C5AR1 C5AR2 CALCRL CATSPER1 CAV1 CCR1 CCR10 CCR2 CCR4 CCR5 CCR6 CCR7 CCRL2 CD109 CD151 CD19 CD1A CD1B CD2 CD209 CD22 CD226 CD244 CD27 CD28 CD36 CD3D CD3G CD4 CD40 CD44 CD46 CD47 CD48 CD63 CD69 CD72 CD74 CD79A CD80 CD81 CD82 CD9 CD93 CD96 CDH19 CELSR1 CHRM3 CMKLR1 CNR1 CR1 CSF1R CSF3R CX3CR1 CXCR2 CXCR3 CXCR4 CXCR5 CXCR6 DCBLD2 DDR1 DDR2 DPP4 DSG2 DYSF EDNRA EDNRB EFNA3 EGFR ENG EPHA2 EPHB1 EPHB2 EPHB3 EPHB4 EPHB6 EPOR ERAP1 ERBB2 ERBB3 ESAM EZR F11R F2R F3 FAS FGFR1 FGFRL1 FLT1 FLT3 FPR1 FPR2 FPR3 FZD1 FZD2 FZD3 FZD5 FZD6 FZD7 GALR2 GJB2 GLP2R GP1BA GP6 GPC1 GPC2 GPC4 GPR162 GPR37 GPR84 GRIN2C GRIN2D HAVCR2 HFE HMMR IFITM1 IGF1R IGF2R IL10RA IL10RB IL11RA IL12RB1 IL15RA IL17RC IL18BP IL18R1 IL18RAP IL1R1 IL1R2 IL1RAP IL2RA IL2RG IL36R IL6R IL6ST IL7R INSR ITGA1 ITGA11 ITGA2 ITGA3 ITGA4 ITGA5 ITGA6 ITGA7 ITGA9 ITGAD ITGAL ITGAM ITGAV ITGAX ITGB1 ITGB2 ITGB3 ITGB4 ITGB5 ITGB6 ITGB7 ITGB8 JMJD6 KCND1 KCNJ10 KCNJ15 KCNN4 KCNQ1 KCNQ3 KIDINS220 KLRC1 KLRD1 KLRF1 KREMEN1 LAIR1 LDLR LEPR LGR4 LIFR LILRA4 LILRB1 LILRB2 LPAR3 LRP1 LRP5 LRP6 LRP8 LRRC4 LTBR LY96 LYVE1 MAGED1 MC1R MERTK MET MGRN1 MIP MRC2 MSN MYLK NCSTN NECTIN2 NEO1 NOTCH1 NOTCH2 NOTCH3 NOTCH4 NRP1 NRP2 NRXN2 NT5E NTRK2 OGFR OPRD1 PDCD1 PDCD2 PDE1B PDGFRA PDGFRB PECAM1 PGAP6 PGRMC1 PILRA PLAUR PLD2 PLPP6 PLSCR4 PLXNA1 PLXNA2 PLXNA3 PLXNB2 PLXNC1 PLXND1 PRLR PTGIR PTPRA PTPRC PTPRF PTPRU PTPRZ1 RAMP2 RAMP3 RIPK1 ROBO1 RPSA RTN4R RTN4RL1 RXRA S1PR1 S1PR3 S1PR4 SCARB1 SCARF1 SDC1 SDC2 SDC3 SDC4 SELL SIGLEC10 SIRPA SLC40A1 SLC45A3 SMAD3 SORL1 SORT1 SPN ST14 TACR2 TFRC TGFBR1 TGFBR2 TGFBR3 THBD THY1 TIGIT TLR1 TLR2 TLR4 TLR5 TLR6 TLR7 TMEM222 TMEM67 TMPRSS6 TNFRSF10A TNFRSF10B TNFRSF10C TNFRSF10D TNFRSF11A TNFRSF11B TNFRSF12A TNFRSF13B TNFRSF13C TNFRSF14 TNFRSF19 TNFRSF1A TNFRSF1B TNFRSF21 TNFRSF25 TNFRSF4 TNFRSF8 TNFRSF9 TRAF2 TREM1 TREM2 TYROBP UNC5B UNC5C VANGL1 VLDLR XCR1 ZNRF3
Column: Table_3.XLSX-LigiCAFs_RecepMyeloid-Unnamed_17
Caption: of TNBC analysis using LR hunting and SingleCellSignalR were listed in Supplementary Tables 2, **3**  Click here for additional data file

Genes (256): A2M ACE ACTR2 ADA ADAM10 ADAM12 ADAM15 ADAM17 ADAM28 ADAM9 ADM AFDN AGRN AGRP ANGPT1 ANOS1 ANXA1 APOC1 APOC2 APOD APOE APP AREG ARF1 ARPC5 AZGP1 B2M BGN BST1 BTLA C1QA C1QB C3 C5 CALCA CALM1 CALM2 CALM3 CALR CCL19 CCL2 CCL20 CCL23 CCL28 CCL5 CCL8 CCN1 CD14 CD36 CD48 CD58 CD59 CDH1 COL14A1 COL16A1 COL18A1 COL1A1 COL1A2 COL3A1 COL4A2 COL5A1 COL6A1 COL6A2 COL6A3 COL9A2 CTF1 CXCL1 CXCL10 CXCL11 CXCL12 CXCL16 CXCL2 CXCL3 CXCL8 CXCL9 DCN DLK1 DUSP18 EBI3 EDA EDIL3 EDN1 EFEMP1 EFEMP2 EFNA4 EFNB1 EREG F10 F13A1 FABP5 FADD FARP2 FBLN1 FBLN2 FBN1 FGF20 FGF7 FGF9 FIRRM FN1 FYN GAS6 GDF11 GNAI2 GNAS GPC3 GPI GSTP1 HBEGF HEBP1 HGF HMGB1 HSP90AA1 HSP90B1 HSPA1A HSPA8 HSPG2 ICAM1 ICAM4 ICOSLG IFNL1 IGF1 IGF2 IGFBP4 IL10 IL15 IL16 IL18 IL19 IL1A IL1B IL1RN IL24 IL27 IL36G IL6 INHBA INSL3 IRAK4 ITGB2 ITGB3BP JAG1 LAMA4 LAMB2 LAMB3 LAMC1 LAMC3 LGALS1 LGALS3BP LIF LIN7C LPL LRP1B LRPAP1 LTB LTBP1 LTBP3 LUM LY6G5C MADCAM1 MAPK1 MDK MFGE8 MFNG MMP2 MMP9 MTMR4 MYOC NAMPT NID1 NLGN1 NRG1 NRG4 NUCB2 OSM P4HB PDAP1 PDCD1LG2 PDGFB PDGFC PGF PKM PLAT PLAU PLTP PNOC POMC PON2 PROC PROS1 PSAP PSEN1 PTDSS1 PTGS2 PTHLH PTN RARRES2 RGMA RPS27A RTN4 S100A8 S100A9 SAA1 SEMA3B SEMA3C SEMA4A SEMA4B SEMA4C SEMA4D SEMA7A SERPINA1 SERPINE1 SERPINE2 SERPING1 SFRP1 SFTPD SHANK1 SLIT2 SPP1 SPTAN1 ST6GAL1 SYK TCTN1 TFPI TGFA TGFB1 TGFB2 TGS1 THBS1 THBS2 TIMP1 TIMP2 TIMP3 TLN1 TNC TNF TNFSF12 TNFSF14 TNFSF15 TNFSF4 TNFSF8 TNFSF9 TPH1 UBA52 UBB UBC VCAM1 VCAN VCL VEGFA VEGFB VIM WNT2B WNT5A ZG16B ZP3
Column: Table_3.XLSX-LigMyeloid_RecepmyCAFs-Ligand_Myeloid_Receptor_myCAFs
Caption: of TNBC analysis using LR hunting and SingleCellSignalR were listed in Supplementary Tables 2, **3**  Click here for additional data file

Genes (208): ABCA1 ACKR3 ACKR4 ACVR1 ACVR1B ACVR2A ACVR2B ACVRL1 ADAM17 ADCY1 ADCY7 ADCY9 ADGRB2 ADGRL1 ADGRL2 ADRA2A AGTR1 AMFR AQP6 ASGR1 AXL BDKRB2 BMPR1A BMPR2 C3AR1 CACNA1C CALCRL CAV1 CCR10 CD109 CD151 CD2 CD22 CD36 CD4 CD40 CD44 CD46 CD47 CD63 CD69 CD74 CD81 CD9 CDH2 CMKLR1 CNTN1 CNTNAP1 CSPG4 CXCR4 DCBLD2 DDR2 DPP4 EDA2R EDNRA EDNRB EGFR ENG EPHA4 EPHB2 EPHB3 EPHB4 ERAP1 ERBB2 ERBB3 F2R F3 FAS FCGR2A FGFR1 FGFR2 FZD1 FZD10 FZD2 FZD3 FZD4 FZD7 FZD8 GPC1 GPC4 GPR162 HFE HTR2A ICOS IFITM1 IGF1R IGF2R IL10RB IL15RA IL17RC IL1R1 IL1RAP IL20RA IL27RA IL2RB IL36R IL6ST INSR ITGA1 ITGA11 ITGA4 ITGA5 ITGA7 ITGA9 ITGAE ITGAV ITGB1 ITGB3 ITGB4 ITGB5 ITGB8 JMJD6 KCND1 KCND2 KLRG1 LDLR LEPR LIFR LINGO1 LRP1 LRP4 LRP5 LRP6 LTBR LY96 MC1R MRC2 MSN NCSTN NECTIN2 NEO1 NOTCH2 NOTCH3 NOTCH4 NRP1 NRP2 NRXN2 NT5E OSMR PDCD2 PDE1A PDE1B PDGFRA PDGFRB PGAP6 PLAUR PLD2 PLSCR4 PLXNA1 PLXNA2 PLXNA3 PLXNA4 PLXNB2 PLXNC1 PLXND1 PROCR PTH1R PTH2R PTPRA PTPRF PTPRM PTPRS PTPRU RAMP1 RAMP2 RIPK1 ROBO1 ROR1 ROR2 RPSA RTN4R RXRA RYK S1PR1 S1PR3 SDC1 SDC2 SDC3 SDC4 SIRPA SLC45A3 SMAD3 SORL1 TEK TFRC TGFBR1 TGFBR2 TGFBR3 THBD THY1 TLR4 TLR5 TMEM67 TNFRSF12A TNFRSF14 TNFRSF19 TNFRSF1A TNFRSF1B TNFRSF21 TNFRSF25 TNFRSF4 TNFRSF8 TRADD TRAF2 TYRO3 UNC5B VANGL1 VLDLR
Column: Table_3.XLSX-LigMyeloid_RecepmyCAFs-Unnamed_1
Caption: of TNBC analysis using LR hunting and SingleCellSignalR were listed in Supplementary Tables 2, **3**  Click here for additional data file

Genes (407): A2M ACE ACTR2 ADA ADAM10 ADAM12 ADAM15 ADAM17 ADAM23 ADAM28 ADAM9 ADM ADM2 AFDN AGRN AGRP AGT AMH ANOS1 ANXA1 APLN APOA1 APOC1 APOC2 APOD APOE APP AREG ARF1 ARPC5 ASIP AZGP1 B2M BGN BMP2 BMP7 BMP8B BST1 BTLA C1QA C1QB C3 C4BPA C5 CALCB CALM1 CALM2 CALM3 CALR CAMP CCL13 CCL17 CCL18 CCL19 CCL2 CCL20 CCL21 CCL22 CCL23 CCL28 CCL3 CCL5 CCL7 CCL8 CCN1 CCN2 CD14 CD1D CD34 CD36 CD40LG CD48 CD55 CD58 CD59 CD6 CD80 CD86 CD99 CDH1 CFH CGN CHAD CKLF CLCF1 CNTN4 COL11A1 COL14A1 COL16A1 COL18A1 COL1A1 COL1A2 COL3A1 COL4A1 COL4A2 COL4A5 COL5A2 COL5A3 COL6A1 COL6A2 COL6A3 COL7A1 COL8A1 COL9A1 COL9A2 COL9A3 COMP CP CTF1 CTHRC1 CXCL1 CXCL10 CXCL11 CXCL12 CXCL13 CXCL16 CXCL2 CXCL3 CXCL5 CXCL6 CXCL8 CXCL9 DCN DLK1 DLK2 DLL1 DLL3 DSC2 DUSP18 EBI3 ECM1 EDN1 EFEMP1 EFEMP2 EFNA1 EFNA3 EFNA4 EFNA5 EFNB1 EFNB2 EGF EREG F10 F13A1 F8 FABP5 FADD FARP2 FASLG FBLN1 FBN1 FGF1 FGF10 FGF11 FGF13 FGF17 FGF18 FGF2 FGF7 FGL1 FIRRM FN1 FST FYN GAL GAS6 GDF10 GDF11 GNAI2 GNAS GPC3 GPC6 GPI GSTP1 GZMB HBEGF HEBP1 HGF HMGB1 HP HRAS HSP90AA1 HSP90B1 HSPA1A HSPA8 HSPG2 ICAM1 ICAM2 ICAM3 ICAM4 ICAM5 ICOSLG IFNB1 IFNG IFNL1 IGF1 IGF2 IGFBP4 IL10 IL15 IL16 IL18 IL1A IL1B IL1RN IL21 IL27 IL6 IL7 INHA INHBA INHBB INHBC IRAK4 ITGB2 ITGB3BP JAG1 JAG2 JAM3 KITLG KLRB1 L1CAM LAMA1 LAMA2 LAMA3 LAMA4 LAMA5 LAMB1 LAMB2 LAMB3 LAMC1 LAMC2 LAMC3 LEP LGALS1 LGALS3BP LGALS8 LIF LIN7C LIPC LIPH LPL LRPAP1 LTA LTB LTBP3 LTF LUM LY6G5C MADCAM1 MAPK1 MDK MELTF MFAP2 MFAP5 MFGE8 MFNG MMP12 MMP2 MMP7 MMP9 MST1 MTMR4 NAMPT NCAM1 NID1 NLGN2 NMU NPB NPNT NPPA NPW NRG1 NRG2 NRG3 NRG4 NRTN NTF3 NTN1 NTNG2 NUCB2 NXPH3 OSM OXT P4HB PAPLN PDAP1 PDCD1LG2 PDGFA PDGFB PDGFC PDGFD PECAM1 PENK PGF PI3 PIP PKM PLA2G10 PLAT PLAU PLTP PNOC PODXL PODXL2 POMC PON2 PPY PRL PROC PROS1 PRSS23 PSAP PSEN1 PSPN PTDSS1 PTGS2 PTHLH PTN PVR QDPR RARRES2 RBP4 RGMA RGMB RLN2 RPS27A RSPO1 RSPO3 RTN4 S100A1 S100A8 S100A9 SAA1 SCT SELPLG SEMA3A SEMA3B SEMA3C SEMA3D SEMA3E SEMA4A SEMA4B SEMA4C SEMA4D SEMA4F SEMA4G SEMA6A SEMA6D SEMA7A SERPINA1 SERPINC1 SERPINE1 SERPINE2 SERPING1 SFRP1 SFTPD SHBG SLIT1 SPINK1 SPON2 SPP1 SPTAN1 SYK TCTN1 TF TFPI TGFA TGFB1 TGFB2 TGFB3 TGM2 TGS1 THBS1 THBS2 TIMP1 TIMP2 TIMP3 TLN1 TNC TNF TNFSF10 TNFSF12 TNFSF13 TNFSF14 TNFSF4 TNFSF9 TP53 UBA52 UBB UBC UCN2 VCAM1 VCAN VCL VEGFA VEGFB VIM VTN VWF WNT1 WNT2B WNT5A WNT7A WNT7B ZG16B ZP3
Column: Table_3.XLSX-LigMyeloid_RecepmyCAFs-Unnamed_4
Caption: of TNBC analysis using LR hunting and SingleCellSignalR were listed in Supplementary Tables 2, **3**  Click here for additional data file

Genes (298): ABCA1 ACKR1 ACKR3 ACKR4 ACVR1 ACVR1B ACVR1C ACVR2A ACVR2B ACVRL1 ADAM17 ADCY1 ADCY7 ADCY9 ADCYAP1R1 ADGRE2 ADGRE5 ADRA2A AGTR1 ALCAM AMFR AQP1 ATRN AXL BAMBI BCAM BDKRB2 BMPR1A BMPR1B BMPR2 C3AR1 C5AR2 CACHD1 CACNA1C CALCRL CAV1 CCR10 CCR4 CCRL2 CD109 CD151 CD2 CD28 CD38 CD40 CD44 CD46 CD47 CD63 CD69 CD74 CD81 CD82 CD9 CDH2 CELSR1 CHRM3 CLDN4 CLEC2D CMKLR1 CMKLR2 CNTN1 COL13A1 CRHR1 CRLF1 CSPG4 CTLA4 CXCR3 CXCR4 CXCR6 DCBLD2 DDR1 DDR2 DPP4 DSG2 DYSF EDNRA EDNRB EGFR ENG ENPEP EPHA2 EPHA3 EPHA4 EPHB2 EPHB3 EPHB4 EPHB6 EPOR ERAP1 ERBB2 ERBB3 ERG28 EZR F11R F2R F3 FAS FCGR2A FGFR1 FGFR2 FGFRL1 FZD1 FZD2 FZD3 FZD4 FZD6 FZD7 FZD8 GFRA1 GFRA2 GJB2 GPC1 GPC2 GPC4 GPR162 GPR37 GRM7 HFE HTR2A ICOS IFITM1 IFNAR1 IFNAR2 IFNGR1 IFNGR2 IGF1R IGF2R IL10RB IL15RA IL17RC IL18BP IL18R1 IL1R1 IL1R2 IL1RAP IL21R IL27RA IL6R IL6ST IL7R INSR ITGA1 ITGA11 ITGA2 ITGA3 ITGA4 ITGA5 ITGA7 ITGA8 ITGA9 ITGAE ITGAV ITGB1 ITGB2 ITGB5 ITGB8 JMJD6 KCND1 KCNJ15 KCNQ3 KLRD1 KREMEN1 LDLR LEPR LGR4 LIFR LILRB2 LPAR1 LPAR4 LRP1 LRP11 LRP4 LRP5 LRP6 LRRC4C LTBR LY96 MC1R MCAM MERTK MGRN1 MRC2 MSN MST1R MYLK NCSTN NECTIN2 NEO1 NGFR NOTCH1 NOTCH2 NOTCH3 NOTCH4 NPTN NRP1 NRP2 NRXN2 NT5E NTRK1 NTRK2 NTRK3 OCLN OGFR OSMR OXTR PDCD2 PDE1A PDGFRA PDGFRB PGAP6 PGRMC1 PILRA PLA2R1 PLAUR PLD2 PLPP6 PLSCR4 PLXNA1 PLXNA2 PLXNA3 PLXNA4 PLXNB2 PLXNC1 PLXND1 PRLR PROCR PTGIR PTH1R PTH2R PTPRA PTPRF PTPRG PTPRM PTPRS PTPRU PVR RAMP1 RAMP2 RAMP3 RIPK1 ROBO1 ROBO3 ROR1 ROR2 RPSA RTN4R RXRA RYK S1PR3 SCARB1 SCARF1 SDC1 SDC2 SDC3 SDC4 SELL SIRPA SLC37A1 SLC40A1 SLC45A3 SMAD3 SORL1 SORT1 STRA6 TBXA2R TFRC TGFBR1 TGFBR2 TGFBR3 THBD THY1 TIGIT TLR1 TLR4 TLR5 TMEM222 TMEM67 TNFRSF10B TNFRSF10D TNFRSF12A TNFRSF14 TNFRSF19 TNFRSF1A TNFRSF1B TNFRSF21 TNFRSF4 TRADD TRAF2 TRAF3 TYRO3 TYROBP UNC5B UNC5C VANGL1 VIPR2 VLDLR ZNRF3
Column: Table_3.XLSX-LigMyeloid_RecepmyCAFs-Unnamed_5
Caption: of TNBC analysis using LR hunting and SingleCellSignalR were listed in Supplementary Tables 2, **3**  Click here for additional data file

Genes (298): A2M ACE ACTR2 ADA ADAM10 ADAM12 ADAM15 ADAM17 ADAM28 ADAM9 ADCYAP1 ADM AFDN AGRN ANGPT1 ANGPTL4 ANOS1 ANXA1 APOC1 APOC2 APOD APOE APP AREG ARF1 ARPC5 ASIP AZGP1 B2M BGN BMP2 BMP4 BST1 C1QB C3 C4B C5 CALM1 CALM2 CALM3 CALR CAMP CCL11 CCL13 CCL18 CCL19 CCL2 CCL20 CCL22 CCL23 CCL28 CCL3 CCL4 CCL5 CCL7 CCL8 CCN1 CCN2 CD14 CD36 CD47 CD48 CD55 CD58 CD59 CD6 CDH1 CGA CLCF1 CLEC3A COL11A1 COL18A1 COL1A1 COL1A2 COL3A1 COL5A1 COL5A2 COL6A1 COL6A2 COL6A3 COL9A2 CP CTHRC1 CXCL1 CXCL10 CXCL11 CXCL12 CXCL13 CXCL16 CXCL2 CXCL3 CXCL5 CXCL8 CXCL9 DCN DLK1 DLL1 DSC2 DUSP18 EBI3 ECM1 EDA EDN1 EFEMP2 EFNA1 EFNA3 EFNA4 EFNA5 EFNB1 EFNB2 EPGN EREG F13A1 F8 FABP5 FADD FARP2 FASLG FBLN1 FBN1 FGF11 FIRRM FN1 FST FYN GAS6 GDF11 GNAI2 GNAS GPC6 GPI GSTP1 GZMB HBEGF HDC HEBP1 HGF HMGB1 HRAS HSP90AA1 HSP90B1 HSPA1A HSPA8 ICAM1 ICAM2 ICAM3 ICAM4 ICAM5 IFNG IGF1 IGFBP4 IL10 IL13 IL15 IL16 IL18 IL1A IL1B IL1RN IL27 IL6 IL7 INHBA INSL3 IRAK4 ITGB2 ITGB3BP JAG1 KLRB1 LAMA2 LAMA5 LAMB2 LAMB3 LAMC1 LGALS1 LGALS3BP LGALS8 LGALS9 LIF LIN7C LIPC LIPH LPL LRPAP1 LTB LTBP1 LTBP3 LTF LUM LY6G5C MAPK1 MDK MELTF MFAP2 MFAP5 MFGE8 MFNG MMP1 MMP12 MMP2 MMP7 MMP9 MTMR4 NAMPT NPB NPW NUCB2 OMG OSM P4HB PAPLN PDAP1 PDCD1LG2 PDGFA PDGFB PDGFC PIP PKM PLAT PLAU PLTP PNOC POMC PROC PROS1 PRSS23 PSAP PSEN1 PSPN PTDSS1 PTGS2 RARRES2 RBP4 RGMB RPS27A RSPO4 RTN4 S100A1 S100A8 S100A9 SAA1 SCT SELPLG SEMA3A SEMA3C SEMA4A SEMA4B SEMA4C SEMA4D SEMA4F SEMA4G SEMA6A SEMA7A SERPINA1 SERPINC1 SERPINE1 SERPING1 SFRP1 SPON2 SPP1 SPTAN1 SYK TCTN1 TFPI TGFA TGFB1 TGFB2 TGM2 TGS1 THBS1 THBS2 TIMP1 TIMP2 TIMP3 TLN1 TNC TNF TNFSF10 TNFSF12 TNFSF13 TNFSF14 TNFSF8 TNFSF9 TP53 TYROBP UBA52 UBB UBC VCAM1 VCAN VCL VEGFA VEGFB VIM WNT2B WNT5A ZG16B ZP3
Column: Table_3.XLSX-LigMyeloid_RecepmyCAFs-Unnamed_8
Caption: of TNBC analysis using LR hunting and SingleCellSignalR were listed in Supplementary Tables 2, **3**  Click here for additional data file

Genes (262): ABCA1 ACKR2 ACKR4 ACVR1 ACVR1B ACVR2A ACVR2B ACVRL1 ADAM17 ADCY1 ADCY7 ADCY9 ADGRE2 ADGRE5 ADGRG1 ADGRL4 ADORA1 ADRA2A AGTR1 ALCAM AMFR AQP1 ASGR2 ATRN AXL BAMBI BCAM BDKRB2 BMPR1A BMPR1B BMPR2 CACHD1 CACNA1C CALCRL CAV1 CCR10 CD109 CD151 CD2 CD36 CD40 CD44 CD46 CD47 CD63 CD69 CD72 CD74 CD79A CD81 CD82 CD9 CDH2 CELSR1 CLEC2B CLEC2D CMKLR1 CMKLR2 CNTN1 COL13A1 DCBLD2 DDR2 DPP4 DSG2 EDA2R EDNRA EFNA3 EGFR ENG EPHA2 EPHA4 EPHB2 EPHB3 EPHB4 EPHB6 ERAP1 ERBB2 ERBB3 ERBB4 ERG28 ESAM EZR F2R F3 FAS FCGR2A FGFR1 FGFR2 FGFR4 FLT4 FZD1 FZD2 FZD3 FZD4 FZD6 FZD7 GFRA1 GJB2 GPC1 GPC2 GPC4 GPR162 GRIN2D HAVCR2 HFE HRH1 HRH2 IFITM1 IFNGR1 IFNGR2 IGF1R IGF2R IL10RA IL10RB IL13RA1 IL15RA IL17RC IL18BP IL18R1 IL1R1 IL1R2 IL1RAP IL27RA IL2RG IL4R IL6ST IL7R INSR ITGA1 ITGA11 ITGA2 ITGA2B ITGA3 ITGA4 ITGA5 ITGA9 ITGAE ITGAV ITGB1 ITGB2 ITGB3 ITGB5 ITGB8 JMJD6 KCND2 KCNJ15 KCNN4 KCNQ5 KLRD1 KLRG1 LDLR LEPR LGR4 LGR5 LIFR LPAR1 LRP1 LRP11 LRP4 LRP5 LRP6 LRP8 LTBR LY96 MC1R MCAM MGRN1 MRC2 MSN MYLK NCSTN NECTIN2 NEO1 NOTCH1 NOTCH2 NOTCH3 NPTN NRP1 NRP2 NRXN2 NRXN3 NT5E OSMR P2RX7 PDCD2 PDE1A PDE1B PDGFRA PDGFRB PGAP6 PGRMC1 PLAUR PLD2 PLPP6 PLSCR4 PLXNA1 PLXNA2 PLXNA3 PLXNA4 PLXNB1 PLXNB2 PLXNC1 PLXND1 PRLR PROCR PTGIR PTH2R PTPRA PTPRF PTPRM PTPRU RHBDL2 RIPK1 ROR2 RPSA RXRA RYK S1PR3 SCARB1 SCARF1 SDC1 SDC2 SDC3 SDC4 SIRPA SIRPG SLC40A1 SMAD3 SORT1 STRA6 TBXA2R TFRC TGFBR1 TGFBR2 TGFBR3 THBD THY1 TIE1 TLR4 TMEM222 TMEM67 TNFRSF10A TNFRSF10B TNFRSF10D TNFRSF11B TNFRSF12A TNFRSF14 TNFRSF19 TNFRSF1A TNFRSF1B TNFRSF21 TNFRSF8 TNFRSF9 TRADD TRAF2 TREM1 TSHR TSPAN1 TYRO3 UNC5B VANGL1 VLDLR
Column: Table_3.XLSX-LigMyeloid_RecepmyCAFs-Unnamed_9
Caption: of TNBC analysis using LR hunting and SingleCellSignalR were listed in Supplementary Tables 2, **3**  Click here for additional data file

Genes (365): A2M ACTR2 ADAM10 ADAM12 ADAM15 ADAM17 ADAM23 ADAM28 ADAM9 ADM AFDN AGRN AGRP AMH ANGPT1 ANOS1 ANXA1 APOA1 APOA2 APOC2 APOE APP AREG ARPC5 ARTN ASIP B2M BCAN BDNF BGN BMP2 BMP5 BMP7 BMP8A BMP8B BST1 BTC BTLA C1QA C1QB C3 CALCA CALCB CALM1 CALM2 CALM3 CALR CAMP CCL11 CCL13 CCL18 CCL19 CCL2 CCL28 CCL5 CCL7 CCL8 CCN1 CCN2 CD14 CD36 CD40LG CD55 CD6 CDH1 CGN CHAD CLCF1 CNTF COL14A1 COL16A1 COL18A1 COL1A1 COL1A2 COL3A1 COL4A1 COL4A2 COL4A4 COL4A5 COL4A6 COL5A1 COL5A2 COL5A3 COL6A1 COL6A2 COL6A3 COL7A1 COL8A1 COL9A2 COL9A3 CORT CP CSF2 CTF1 CTHRC1 CXCL10 CXCL12 CXCL13 DCN DHH DLK2 DLL1 DUSP18 EBI3 EDA EDIL3 EDN1 EDN2 EFEMP1 EFEMP2 EFNA1 EFNA3 EFNA4 EFNA5 EFNB1 EFNB2 EPGN EREG F13A1 F8 FABP5 FADD FARP2 FASLG FBLN1 FBN1 FCN2 FGF1 FGF11 FGF13 FGF18 FGF2 FGF22 FGF5 FGF7 FGF9 FGL1 FIRRM FN1 FST FYN GAS6 GDF11 GDF5 GDF7 GDF9 GNAI2 GNAS GPC3 GPC6 GSTP1 GZMB HAS2 HBEGF HGF HMGB1 HP HPX HRAS HSP90AA1 HSP90B1 HSPA1A HSPA8 HSPG2 IBSP ICAM1 ICAM4 IFNB1 IFNG IFNL1 IGF1 IGF2 IGFBP4 IGFL2 IGFL3 IL10 IL11 IL13 IL15 IL16 IL17C IL18 IL19 IL1A IL1B IL1RN IL2 IL20 IL24 IL27 IL6 IL7 INHBA INHBB IRAK4 ITGB2 ITGB3BP JAG1 JAG2 JAM3 L1CAM LAMA1 LAMA2 LAMA3 LAMA4 LAMA5 LAMB1 LAMB2 LAMB3 LAMC1 LEFTY2 LGALS1 LGALS3BP LIF LILRB4 LIN7C LIPC LPL LRP1B LRPAP1 LTA LTB LTBP1 LTBP3 LTF LUM LY6G5C MADCAM1 MATN1 MDK MELTF MFAP2 MFAP5 MFGE8 MFNG MMP12 MMP2 MMP7 MMP9 MTMR4 NCAM1 NGF NID1 NID2 NLGN1 NLGN2 NPNT NRG1 NRG2 NRTN NTN1 NTNG1 NTNG2 NTS NUCB2 NXPH3 OMG OSM P4HB PAPLN PDAP1 PDCD1LG2 PDGFA PDGFB PDGFC PDGFD PF4 PGF PKM PLA2G10 PLAT PLAU PLTP PON2 PPY PRND PROS1 PRSS23 PSAP PSEN1 PSPN PTDSS1 PTGS2 PTN RARRES2 RBP4 RGMA RGMB RIMS2 RPS27A RSPO3 RTN4 S100A1 S100A8 S100A9 SAA1 SEMA3A SEMA3B SEMA3C SEMA3D SEMA3E SEMA3G SEMA4A SEMA4B SEMA4C SEMA4D SEMA4F SEMA4G SEMA6A SEMA7A SERPINA1 SERPINC1 SERPINE1 SERPINE2 SERPING1 SFRP1 SFTPD SLIT1 SLIT2 SORBS1 SPINK1 SPP1 SPTAN1 TCTN1 TFPI TGFA TGFB1 TGFB2 TGFB3 TGM2 TGS1 THBS1 TIMP1 TIMP2 TIMP3 TLN1 TNC TNF TNFSF10 TNFSF12 TNFSF13 TNFSF14 TNFSF4 TNFSF9 TPH1 TSLP UBA52 UBB UBC UCN2 VCAM1 VCAN VCL VEGFA VEGFB VEGFC VIM VTN VWF WNT1 WNT2B WNT5A WNT7B ZG16B ZP3
Column: Table_3.XLSX-LigMyeloid_RecepmyCAFs-Unnamed_12
Caption: of TNBC analysis using LR hunting and SingleCellSignalR were listed in Supplementary Tables 2, **3**  Click here for additional data file

Genes (210): ABCA1 ACKR4 ACVR1 ACVR2A ACVRL1 ADAM17 ADCY7 ADGRE2 ADGRE5 ADGRL4 ADORA1 ADORA2B AGTR1 ALCAM ASGR2 AXL BAMBI BCAM BEX3 BMPR1A BMPR1B BMPR2 BOC CALCRL CAV1 CCR10 CD109 CD151 CD40 CD44 CD47 CD63 CD74 CD81 CD82 CD9 CDH10 CDH2 CMKLR1 CMKLR2 CNTNAP1 COL13A1 CSPG4 DCBLD2 DDR1 DDR2 EDA2R EDNRA EGFR ENG EPHA3 EPHA4 EPHB2 EPHB3 ERAP1 ERBB2 ERG28 F2R F3 FAS FGFR1 FPR1 FXYD6 FZD1 FZD2 FZD3 FZD4 FZD6 FZD7 GFRA1 GJB2 GPC1 GPR162 HFE HTR2A HTR2B IFITM1 IFNAR1 IFNAR2 IFNGR1 IFNGR2 IGF1R IGF2R IGFLR1 IL10RB IL11RA IL13RA1 IL15RA IL17RC IL17RE IL18BP IL18R1 IL1R1 IL1RAP IL20RB IL27RA IL4R IL6ST IL7R ITGA1 ITGA11 ITGA2 ITGA4 ITGA5 ITGAE ITGAV ITGB1 ITGB4 ITGB5 JMJD6 KCND2 KCNQ3 KIDINS220 KLRD1 LAIR1 LDLR LIFR LRP1 LRP11 LRP6 LRRC4C LTBR LY96 MAGED1 MCAM MGRN1 MRC2 MSN MYLK NCSTN NECTIN2 NGFR NOTCH1 NOTCH2 NOTCH3 NPY2R NRCAM NRP1 NRP2 NRXN3 NT5E ORAI2 OSMR PDCD2 PDE1A PDE1B PDGFRA PDGFRB PGAP6 PGRMC1 PLA2R1 PLAUR PLSCR4 PLXNA1 PLXNA3 PLXNA4 PLXNB2 PLXNC1 PLXND1 PROCR PTGIR PTPRA PTPRD PTPRM PTPRS PTPRU PVR RAMP1 ROBO1 ROR1 ROR2 RPSA RXRA RYK S1PR3 S1PR5 SCARB1 SDC1 SDC2 SDC3 SDC4 SIRPA SLC40A1 SLC45A3 SMAD3 SSTR2 STRA6 TBXA2R TFRC TGFBR1 TGFBR2 TGFBR3 THY1 TLR4 TMEM222 TMEM67 TNFRSF10B TNFRSF12A TNFRSF14 TNFRSF19 TNFRSF1A TNFRSF1B TNFRSF21 TRADD TRAF2 TRAF3 TSPAN1 UNC5B UNC5C VANGL1
Column: Table_3.XLSX-LigMyeloid_RecepmyCAFs-Unnamed_13
Caption: of TNBC analysis using LR hunting and SingleCellSignalR were listed in Supplementary Tables 2, **3**  Click here for additional data file

Genes (334): A2M ACE ACTR2 ADA ADAM10 ADAM12 ADAM15 ADAM17 ADAM28 ADAM9 ADM AFDN AGRN AGRP ANOS1 ANXA1 APLN APOA1 APOC1 APOC2 APOD APOE APP AREG ARF1 ARPC5 ASIP AZGP1 B2M BGN BMP2 BMP4 BMP8B BSG BST1 BTC BTLA C1QA C1QB C3 C5 CALM1 CALM2 CALM3 CALR CAMP CCL13 CCL17 CCL18 CCL19 CCL2 CCL20 CCL21 CCL23 CCL28 CCL5 CCL7 CCL8 CCN1 CCN2 CD14 CD36 CD55 CD6 CDH1 CGN CLCF1 COL16A1 COL18A1 COL1A1 COL1A2 COL3A1 COL4A1 COL4A2 COL4A4 COL4A6 COL5A1 COL5A2 COL6A1 COL6A2 COL6A3 COL7A1 COL8A1 COL9A2 COL9A3 CP CTHRC1 CXCL1 CXCL10 CXCL11 CXCL12 CXCL13 CXCL16 CXCL2 CXCL3 CXCL5 CXCL6 CXCL8 CXCL9 DCN DLL1 DSC2 DUSP18 EBI3 EDN1 EFEMP1 EFEMP2 EFNA1 EFNA3 EFNA4 EFNB1 EFNB2 EREG F12 F13A1 F8 FABP5 FADD FARP2 FAT4 FBLN1 FBN1 FGF11 FGF13 FGF18 FGF7 FIRRM FN1 FST FYN GAL GAS6 GDF11 GDF9 GNAI2 GNAS GPC3 GPI GSTP1 GZMB HAS2 HBEGF HDC HEBP1 HGF HMGB1 HP HRAS HSP90AA1 HSP90B1 HSPA1A HSPA8 HSPG2 IBSP ICAM1 ICAM2 ICAM3 ICAM4 IFNB1 IGF1 IGFBP4 IL10 IL12B IL15 IL16 IL18 IL1A IL1B IL1RN IL2 IL23A IL27 IL6 IL7 INHBA INSL3 IRAK4 ITGB2 ITGB3BP JAG1 KLRB1 LAMA2 LAMA3 LAMA4 LAMA5 LAMB1 LAMB2 LAMB3 LAMC1 LAMC2 LGALS1 LGALS3BP LGALS8 LGALS9 LILRB4 LIN7C LPL LRP1B LRPAP1 LTB LTBP3 LTF LUM LY6G5C MATN1 MDK MELTF MFAP5 MFGE8 MFNG MMP1 MMP12 MMP13 MMP2 MMP7 MMP9 MTMR4 NAMPT NCAM1 NDP NGF NID1 NID2 NLGN2 NMU NPB NPNT NPPC NRG1 NRG2 NUCB2 NXPH3 OMG OSM PAPLN PDAP1 PDCD1LG2 PDGFA PDGFB PDGFC PGF PI3 PIP PKM PLAT PLAU PLTP POMC PON2 PPBP PPY PROC PROS1 PRSS23 PSAP PSEN1 PSPN PTDSS1 PTGS2 PTHLH PTN RARRES2 RGMA RGMB RPS27A RTN4 S100A1 S100A8 S100A9 SAA1 SELPLG SEMA3A SEMA3C SEMA3F SEMA4A SEMA4B SEMA4C SEMA4D SEMA4F SEMA7A SERPINA1 SERPINE1 SERPINE2 SERPING1 SFRP1 SFTPD SLIT1 SPINK1 SPON2 SPP1 SPTAN1 TCTN1 TFPI TGFA TGFB1 TGFB2 TGM2 TGS1 THBS1 THBS2 TIMP1 TIMP2 TIMP3 TLN1 TNC TNF TNFSF10 TNFSF11 TNFSF12 TNFSF14 TNFSF4 TNFSF9 TP53 TPH1 TYROBP UBA52 UBB UBC UCN2 VCAM1 VCAN VCL VEGFA VEGFB VEGFC VIM VTN VWF WNT2 WNT2B WNT5A WNT7B ZG16B ZP3
Column: Table_3.XLSX-LigMyeloid_RecepmyCAFs-Unnamed_16
Caption: of TNBC analysis using LR hunting and SingleCellSignalR were listed in Supplementary Tables 2, **3**  Click here for additional data file

Genes (245): ABCA1 ACKR1 ACKR3 ACKR4 ACVR1 ACVR1B ACVR2A ACVR2B ACVRL1 ADAM17 ADCY7 ADCY9 ADGRE2 ADGRE5 ADGRG1 ADGRL4 ADORA1 ADRA2A AGTR1 ALCAM AMFR APLNR AQP1 ATRN AXL BAMBI BDKRB2 BEX3 BMPR1A BMPR1B BMPR2 CACNA1C CAV1 CCR10 CD109 CD151 CD40 CD44 CD46 CD47 CD48 CD53 CD63 CD74 CD79A CD81 CD82 CD9 CD93 CDH2 CELSR1 CHRM3 CLEC2D CMKLR1 CMKLR2 CNTN1 CNTNAP1 COL13A1 CXCR4 DCBLD2 DCHS1 DDR2 DPP4 DSG2 EDNRA EDNRB EFNA3 EGFR ENG EPHA4 EPHB2 EPHB3 ERAP1 ERBB2 ERG28 EZR F11R F2R F3 FAS FGFR1 FXYD6 FZD1 FZD2 FZD3 FZD4 FZD6 FZD7 FZD8 GFRA1 GJB2 GPC1 GPC4 GPR37 GRM7 HAVCR2 HFE HRH1 HTR2A IFITM1 IFNAR1 IFNAR2 IGF1R IGF2R IL10RB IL12RB2 IL15RA IL17RC IL18BP IL18R1 IL1R1 IL1RAP IL27RA IL6R IL6ST IL7R INSR ITGA1 ITGA11 ITGA2 ITGA2B ITGA3 ITGA4 ITGA5 ITGA8 ITGA9 ITGAE ITGAV ITGB1 ITGB2 ITGB5 ITGB6 ITGB8 JMJD6 KCND2 KCNJ15 KCNN4 KIDINS220 KLRD1 KREMEN1 LAIR1 LDLR LEPR LGR4 LIFR LRP1 LRP11 LRP5 LRP6 LTBR LY96 MAGED1 MC1R MCAM MET MGRN1 MRC2 MSN MYLK NCSTN NECTIN2 NEO1 NOTCH1 NOTCH2 NOTCH3 NOTCH4 NPTN NRP1 NRP2 NRXN2 NT5E OCLN ORAI2 OSMR PDCD2 PDE1B PDGFRA PDGFRB PGAP6 PGRMC1 PLAUR PLD2 PLPP6 PLSCR4 PLXNA1 PLXNA2 PLXNA3 PLXNA4 PLXNB2 PLXNC1 PLXND1 PROCR PTGDR PTGIR PTH1R PTPRA PTPRD PTPRF PTPRM PTPRS PTPRU PVR RIPK1 ROBO1 ROBO3 ROR1 ROR2 RPSA RXRA RYK S1PR3 SCARB1 SDC1 SDC2 SDC3 SDC4 SELE SIRPA SLC40A1 SMAD3 SORT1 TFRC TGFBR1 TGFBR2 TGFBR3 THBD THY1 TLR4 TMEM222 TMEM67 TNFRSF10B TNFRSF10D TNFRSF11B TNFRSF12A TNFRSF14 TNFRSF1A TNFRSF1B TNFRSF21 TRADD TRAF2 TREM1 TRPC3 UNC5B VANGL1 VLDLR
Column: Table_3.XLSX-LigMyeloid_RecepmyCAFs-Unnamed_17
Caption: of TNBC analysis using LR hunting and SingleCellSignalR were listed in Supplementary Tables 2, **3**  Click here for additional data file

Genes (279): A2M ACTR2 ADA ADAM10 ADAM12 ADAM15 ADAM17 ADAM9 ADM AFDN AGRN ANGPT1 ANOS1 ANXA1 APLN APOE APP AREG ARF1 ARPC5 AZGP1 B2M BGN BMP4 BMP7 BST1 BST2 C3 C5 CALM1 CALM2 CALM3 CALR CCL2 CCL21 CCL3 CCL4 CCL5 CCL8 CCN1 CCN2 CD14 CD22 CD34 CD36 CD47 CD55 CD58 CD59 CD99 CEACAM1 CFH CLCF1 CLEC2B COL14A1 COL16A1 COL18A1 COL1A1 COL1A2 COL3A1 COL4A1 COL4A2 COL5A1 COL5A2 COL5A3 COL6A1 COL6A2 COL6A3 COL7A1 COL9A3 CP CSF1 CTHRC1 CXCL1 CXCL12 CXCL13 CXCL16 CXCL2 CXCL6 CXCL8 CXCL9 DLK1 DLL1 DUSP18 EDA EFEMP2 EFNA1 EFNA4 EFNA5 EFNB1 EFNB2 EFNB3 F10 F13A1 F8 FABP5 FADD FARP2 FAT4 FBLN1 FBN1 FGF1 FGF10 FGF11 FGF12 FGF13 FGF14 FGF2 FGF7 FLT3LG FN1 FST FYN GAL GAS6 GDF10 GDF11 GDNF GNAI2 GNAS GNB3 GPC3 GPC6 GPI GSTP1 HAS2 HEBP1 HGF HMGB1 HRAS HSP90AA1 HSP90B1 HSPA1A HSPA8 HSPG2 ICAM3 ICAM4 IGF1 IGF2 IL10 IL15 IL16 IL34 IL6 INHBA INHBB IRAK4 ITGB3BP JAG1 JAM3 KITLG KLK3 LAMA1 LAMA2 LAMA4 LAMA5 LAMB1 LAMB2 LAMC1 LAMC3 LEFTY1 LEFTY2 LGALS1 LGALS3BP LGALS9 LIF LIN7C LPL LRPAP1 LTA LTBP1 LTBP3 LUM MATN1 MDK MELTF MFAP2 MFAP5 MFGE8 MICA MMP2 MTMR4 MYOC NAMPT NCAM1 NGF NID1 NLGN1 NLGN2 NRG2 NUCB2 NXPH3 P4HB PAPLN PDAP1 PDCD1LG2 PDGFA PDGFC PDGFD PENK PGF PKM PLAT PLAU PLTP PROS1 PRSS23 PSAP PSEN1 PTDSS1 PTGS2 PTHLH PTMA PTN QDPR RARRES2 RELN RGMA RGMB RPS19 RPS27A RSPO3 RTN4 SEMA3A SEMA3B SEMA3C SEMA3D SEMA3G SEMA4A SEMA4C SEMA4D SEMA4F SEMA4G SEMA6A SEMA6D SERPINE1 SERPINE2 SERPING1 SFRP1 SLIT2 SLPI SORBS1 SPON2 SPTAN1 SPTBN2 TFPI TGFB1 TGFB2 TGFB3 TGS1 THBS1 THBS2 THPO TIMP1 TIMP2 TIMP3 TLN1 TNC TNFSF10 TNFSF12 TNFSF13B TP53 UBA52 UBB UBC VASP VCAM1 VCAN VCL VEGFA VEGFB VEGFC VIM VWF WNT2 WNT3 WNT5A WNT7B ZP3
Column: Table_3.XLSX-LigmyCAFs_RecepMyeloid-Ligand_myCAFs_Receptor_Myeloid
Caption: of TNBC analysis using LR hunting and SingleCellSignalR were listed in Supplementary Tables 2, **3**  Click here for additional data file

Genes (242): ABCA1 ACKR1 ACKR2 ACKR4 ACVR1 ACVR1B ACVR1C ACVR2A ADAM17 ADCY7 ADCY9 ADGRE2 ADGRE5 ADORA1 ADRA2A ADRA2B ADRB2 ALOX5 AMFR AQP1 ASGR1 ASGR2 AXL BAMBI BCAM BEX3 BMPR1A BMPR2 C3AR1 C5AR1 C5AR2 CALCR CALCRL CATSPER1 CAV1 CCR1 CCR2 CCR5 CCR7 CCRL2 CD109 CD151 CD19 CD1A CD1B CD2 CD209 CD247 CD36 CD3G CD4 CD44 CD46 CD47 CD63 CD69 CD72 CD74 CD79A CD81 CD93 CMKLR1 CNTNAP1 CR1 CSF1R CXCR2 CXCR3 CXCR4 DCHS1 DDR2 DPP4 DYSF EDA2R EDNRB ENG EPHA4 EPHB2 EPHB4 EPHB6 EPOR ERAP1 ERBB2 ERBB3 EZR F11R F3 FAS FGFR1 FLT3 FPR1 FPR2 FPR3 FZD1 FZD2 FZD5 GFRA1 GFRA2 GPC4 GPR162 GPR84 GRIN2C GRIN2D HAVCR2 HFE HMMR IFITM1 IGF1R IGF2R IL10RA IL10RB IL15RA IL17RC IL2RA IL2RG IL6R IL6ST INSR ITGA11 ITGA4 ITGA5 ITGA6 ITGA7 ITGA8 ITGA9 ITGAL ITGAM ITGAV ITGAX ITGB1 ITGB2 ITGB5 ITGB7 JMJD6 KCNJ15 KCNN4 KCNQ1 KIDINS220 KLRC1 KLRF1 KLRK1 LDLR LGR4 LILRA4 LILRB1 LILRB2 LPAR3 LRP1 LTBR LY96 LYVE1 MAGED1 MERTK MRC2 MSN MYLK NCSTN NECTIN2 NEO1 NGFR NOTCH1 NOTCH2 NOTCH4 NRP1 NRP2 NRXN2 OGFR OPRM1 P2RY12 PDCD2 PDE1B PDGFRA PDGFRB PECAM1 PILRA PLAUR PLD2 PLXNA1 PLXNA2 PLXNA3 PLXNB2 PLXND1 PTGDR2 PTGIR PTPRA PTPRC PTPRS RIPK1 ROBO1 ROBO3 ROBO4 ROR2 RPSA RXRA RYK S1PR1 S1PR3 S1PR4 SCARB1 SCARF1 SDC2 SDC3 SDC4 SELL SIRPA SIRPB1 SIRPG SLC40A1 SMAD3 SORL1 SORT1 SPN ST14 TFRC TGFBR1 TGFBR2 TGFBR3 THBD TLR1 TLR2 TLR4 TLR6 TLR7 TMEM222 TNFRSF10A TNFRSF10B TNFRSF10C TNFRSF10D TNFRSF11B TNFRSF12A TNFRSF13C TNFRSF14 TNFRSF19 TNFRSF1A TNFRSF1B TNFRSF21 TNFRSF25 TNFRSF8 TRAF2 TREM2 TYROBP UNC5B VIPR1
Column: Table_3.XLSX-LigmyCAFs_RecepMyeloid-Unnamed_1
Caption: of TNBC analysis using LR hunting and SingleCellSignalR were listed in Supplementary Tables 2, **3**  Click here for additional data file

Genes (377): A2M ACTR2 ADA ADAM10 ADAM12 ADAM15 ADAM17 ADAM23 ADAM9 ADM ADM2 AFDN AGRN AGT ALB ALOX5AP ANGPT1 ANGPT2 ANGPTL2 ANGPTL4 ANOS1 ANXA1 APLN APOD APOE APP AREG ARF1 ARPC5 ASIP AZGP1 B2M BDNF BGN BMP4 BMP7 BMP8A BMP8B BSG BST1 BST2 C1QB C3 C4A C4B CALM1 CALM2 CALM3 CALR CCL11 CCL13 CCL19 CCL2 CCL26 CCL28 CCL3 CCL4 CCL5 CCL8 CCN1 CCN2 CD14 CD200 CD24 CD34 CD47 CD52 CD55 CD58 CD59 CD6 CD70 CD99 CFAP276 CFH CKLF CLCF1 COL11A1 COL14A1 COL16A1 COL18A1 COL1A1 COL1A2 COL3A1 COL4A1 COL4A2 COL4A4 COL5A1 COL5A2 COL5A3 COL6A1 COL6A2 COL6A3 COL7A1 COL8A1 COL9A3 COMP CSF1 CTHRC1 CUBN CX3CL1 CXCL1 CXCL10 CXCL11 CXCL12 CXCL13 CXCL16 CXCL2 CXCL3 CXCL6 CXCL8 CXCL9 DCN DLK1 DLL1 DSC2 DUSP18 EBI3 ECM1 EDA EDIL3 EDN3 EFEMP1 EFEMP2 EFNA1 EFNA4 EFNA5 EFNB1 EFNB2 F10 F12 F13A1 F8 FABP5 FADD FARP2 FAT4 FBLN1 FBLN2 FBN1 FGF1 FGF10 FGF13 FGF14 FGF18 FGF2 FGF7 FLT3LG FN1 FST FYN GAL GAS6 GDF10 GDF11 GDF6 GNAI2 GNAS GPC3 GPC6 GPI GREM1 GSTP1 HAS2 HBEGF HEBP1 HGF HMGB1 HP HRAS HSP90AA1 HSP90B1 HSPA1A HSPA8 HSPG2 ICAM1 ICAM2 ICAM3 ICAM4 ICOSLG IGF1 IGF2 IGFBP4 IGFL2 IL11 IL12A IL16 IL34 IL6 IL7 INHBA INHBB IRAK4 ITGB2 ITGB3BP JAG1 JAM3 KITLG KLK3 KLRB1 LAMA1 LAMA2 LAMA3 LAMA4 LAMA5 LAMB1 LAMB2 LAMB3 LAMC1 LAMC2 LAMC3 LCN1 LGALS1 LGALS3BP LGALS8 LGALS9 LIF LIN7C LPL LRPAP1 LTB LTBP1 LTBP3 LTF LUM LY6G5C LYPD3 LYZ MAPK1 MDK MELTF MFAP2 MFAP5 MFGE8 MICA MICB MMP1 MMP12 MMP13 MMP2 MMP7 MMP9 MST1 MTMR4 NAMPT NDP NGF NID1 NLGN1 NLGN2 NLGN3 NPB NPNT NPW NRG2 NRG4 NTNG2 NUCB2 NXPH3 OXT P4HB PAPLN PCSK9 PDAP1 PDCD1LG2 PDGFA PDGFB PDGFC PDGFD PENK PGF PIGF PKM PLAT PLAU PLTP PODXL PODXL2 POMC PON2 PROC PROS1 PRSS23 PSAP PSEN1 PTDSS1 PTGS2 PTHLH PTMA PTN PVR QDPR RAET1E RARRES2 RELN RGMA RGMB RIMS2 RPS19 RPS27A RSPO1 RSPO3 RTN4 S100A8 S100A9 SCT SELPLG SEMA3A SEMA3B SEMA3C SEMA3D SEMA3E SEMA4A SEMA4B SEMA4C SEMA4D SEMA4F SEMA5A SEMA6A SEMA6D SEMA7A SERPINA1 SERPINE1 SERPINE2 SERPING1 SFRP1 SLIT2 SLPI SORBS1 SPINT1 SPON2 SPTAN1 TAC1 TAC3 TCN2 TCTN1 TFPI TGFB1 TGFB2 TGFB3 TGM2 TGS1 THBS1 THBS2 TIMP1 TIMP2 TIMP3 TLN1 TNC TNF TNFSF10 TNFSF11 TNFSF12 TNFSF13 TNFSF13B TNFSF18 TNFSF4 TNFSF9 TP53 TSLP TYROBP UBA52 UBB UBC ULBP2 VASP VCAM1 VCAN VCL VEGFA VEGFB VEGFC VIM WNT2 WNT2B WNT5A YARS1
Column: Table_3.XLSX-LigmyCAFs_RecepMyeloid-Unnamed_4
Caption: of TNBC analysis using LR hunting and SingleCellSignalR were listed in Supplementary Tables 2, **3**  Click here for additional data file

Paper: PMC8420858 (part 5 of 13)
